Gene lists read by software from the paper's tables and supplementary files (Rummagene). Names were converted to human gene symbols, whatever the organism studied; row order is not kept.

Genes (10): CCL2 CDKN1A CDKN2C E2F1 IGF2 IGFBP3 SERPINE1 STMN1 TGFB2 TNFRSF10D
Column: main.nxml--Gene_name
Caption: CDKN1ATGFB2CDKN2CE2F1TNFRSF10DSERPINE1CCL2STMN1IGF2IGFBP3

Paper: PMC6921360
